Paper: PMC9164575 (part 7 of 7)
Gene lists read by software from the paper's tables and supplementary files (Rummagene). Names were converted to human gene symbols, whatever the organism studied; row order is not kept.

Column: 13045_2022_1291_MOESM15_ESM.xlsx-Table_S3B-Phosphoproteome
Genes (78): GNG12, TLN2, TNS2, PDLIM2, PDCD4, STIM2, FARP1, EML1, KIF13B, SELPLG, CAVIN1, NUP155, WDR13, BIN1, ARHGAP45, KANK2, SPTAN1, TNIK, PBRM1, METTL3, PAXX, SPTB, CRACDL, CARHSP1, TDRD7, TAF12, RASIP1, ADD1, MYOF, PLA2G4A, LPAR3, NADK, RBM7, LMNB1, VAV2, MVP, DMTN, NUP35, ANK1, KRT13, LMNB2, TRRAP, SHROOM1, C11orf96, SNTB2, CAVIN2, NFIX, MTUS1, PKP4, SCAMP2, MACROH2A2, SH2D4A, UPK3A, MACROH2A1, SH2D3A, CXADR, DDA1, TRIM2, FLI1, NUP50, CCDC61, NCOA6, DCAF5, MEF2A, HSPB1, TMEM176B, ZNF516, PANK2, ABLIM2, KCTD12, KBTBD11, VIM, NUP188, HSPA12B, ABLIM1, HMG20A, HSPB6, UBAC1

Column: 13045_2022_1291_MOESM15_ESM.xlsx-Table_S3B-Unnamed_25
Genes (698): SSRP1, SRSF5, FLNB, PDAP1, BOD1L1, CTIF, MYH14, NECTIN1, ALAD, MBD1, BLOC1S3, GREM1, FBL, CEP170, GORASP2, RB1CC1, EIF2B5, WIZ, ZNF316, BAZ1A, CDK3, GDI2, CANX, TMSB4X, SRSF11, SMARCA4, DGCR8, TCF12, RRBP1, LMOD1, STK3, RBM26, LDHA, NSFL1C, EPPK1, TRIM56, RABGEF1, SPAST, EIF3C, KMT2A, JPT1, COIL, NELFE, CLIP2, XRCC1, UBAP2L, CAP1, SCAP, HNRNPUL1, KAT7, NUP88, PATJ, SRPK2, ZNF446, CWF19L2, BCL2L13, VPS4B, TMF1, GATAD2A, S100A11, PRPF40A, PHF8, C11orf58, BABAM1, KIDINS220, MAP4K4, MORC2, LARP4B, CASC3, TMEM51, TMX1, STK39, HNRNPM, POLR1D, OSBPL11, PGM3, AKT1S1, TRA2B, KTN1, HNRNPA2B1, EDC3, PRR12, TRIM24, FOXA1, CAMSAP2, NOP56, SLC20A2, PPP1CB, CHFR, LCP1, SNRNP200, EXOSC9, SMARCC2, EEF2, ARHGAP17, TXLNA, NRDC, RBM12B, YBX1, HSPA8, SSB, ITSN2, CAMSAP3, TMEM115, CDS2, CENPC, GYS1, BRF1, ATRX, PTMA, SART1, CLK2, CBFB, XRN2, RUBCN, SPTBN1, SF3A1, ABI1, CLN6, RSL1D1, PRPSAP2, TP53I11, SCAF1, RBBP6, PTBP1, TASOR2, COPB2, EAF1, DDX47, MYO18A, PRPSAP1, PLCB3, DNMT1, TEX2, RBM34, NCAPH2, FRMD4A, AFTPH, PRRC2A, EPN2, CDC20, RAPH1, SQSTM1, CBX3, THUMPD1, CCDC50, CLTC, AHSG, PRRC2C, NKTR, POF1B, SUMO1, KDM5A, LRWD1, EIF4ENIF1, HSPH1, FRY, ANLN, AFAP1, ATP13A1, KRT19, PURB, CBX1, SIRT2, MYEF2, OGFR, MSH6, TBC1D9B, PTS, CLSPN, NDRG3, PCBP1, RFTN1, DIP2B, MTMR6, MBOAT7, PGRMC1, SYMPK, ZNF326, RPP25, TAOK3, NCOA2, MYH9, EPS15L1, SHARPIN, PRKD2, SRSF1, CHMP2B, HTATSF1, USP40, MDC1, FRYL, ACBD5, PPP4R2, TUBB, EHD2, C1orf35, KLC1, PTPN12, SRSF2, GLYR1, SP100, SAMHD1, GTF3C1, RAB11FIP1, RBM17, ANKIB1, USP10, BAP1, SPECC1L, VCL, RPS6KA1, FUBP1, MYBBP1A, AKAP13, WDR55, USP39, RALGAPA1, MTCL2, PGM2L1, AHNAK2, UBR5, AKT1, NUP153, SCFD1, INPPL1, PPIG, HECTD1, WRNIP1, EIF3B, PTOV1, MVD, UBXN1, KLC3, PSMA3, MARF1, AP3D1, CCNK, POM121, AFF4, ARK2N, MYH11, PACSIN3, FMNL1, DENR, DENND4B, LRATD2, PHF6, NAGK, USP7, DTD1, HUWE1, MAP3K4, ZC3HAV1, RECQL5, PTDSS1, MAPRE3, CHD1, BPTF, ACACA, NFX1, PCNP, YRDC, PRKAB1, C12orf43, CTPS2, PRKCD, BRD1, TCOF1, ZNF106, SRSF4, RANBP10, HIVEP2, H1-5, RIF1, API5, ARFGEF2, RNPS1, BCKDHA, ZNF217, H2BC18, MID1, SLC39A7, NAP1L4, NUCKS1, RPS3A, CSTF3, EEF1D, DEK, CASKIN2, UTP18, EIF5B, TPD52L2, SRRT, SGPP1, GNL1, ATXN2, STMN1, FAM53C, PCF11, INCENP, PEX1, SRSF7, RBM12, PRP4K, GOLM1, SPAG9, IWS1, ARAF, ARHGAP12, ACTG1, SGTA, ACLY, CWC22, ATXN1L, ATAD2, FAM91A1, NSUN5, DDX42, U2SURP, ERRFI1, LYAR, LBR, PRCC, TCEAL3, OPTN, ZNF148, SLC38A1, HP1BP3, ZC3H4, AHCTF1, PRPF38B, BUD13, LEO1, TRA2A, ZNF512B, SLTM, SACK1G, ICE1, TJAP1, ZRANB2, TP53, INF2, DCAF8, MAP3K7, HNRNPK, BASP1, NASP, TLK2, FLCN, BRAP, EIF4B, TRIM3, NCBP1, SLC4A7, ARID4B, DCP1B, RBM4, HMGN1, ARFGAP2, SLC12A7, ANKLE2, MARCKSL1, LARP4, SLC4A2, CHLSN, TRIM33, PDLIM5, VASP, ARHGEF2, PRPF38A, LYSMD2, FBN1, ABCF1, FNBP1, S100A9, RBM6, DGAT1, NACA, H2BC3, SAFB2, CHD4, GBF1, YTHDC2, PPP1R2, TAB3, SRFBP1, DOCK7, SRCIN1, BAZ1B, SCAF8, CAD, FAM110C, SET, PNKP, HSP90AB1, EIF4G1, BRAF, INPP4B, GNAS, PCIF1, GRB7, RBMX2, REEP4, RRP8, DPF2, PI4KB, SSH2, PUM1, CDCA5, GTF3C2, SIPA1L2, ARF3, FIP1L1, PPP1R3D, ZBTB7A, MCM3, PKM, HNRNPD, BAZ2A, ZC3H11A, DENND1A, NOP58, IRF2BP1, RAB3GAP1, KDM3B, SMARCC1, PALLD, TCEAL4, ERMP1, CDK11B, CALD1, BAIAP2L1, PIAS1, ARGLU1, FASN, NUFIP2, ANKRD27, HTT, G3BP2, CLASP1, KAT6A, SLC16A1, LSR, PAPOLA, SEC31A, CALU, DHX8, MAP2K7, FLII, RPL4, CACTIN, SETD1A, WDR4, GRHL2, MTMR3, RPS27, TAOK1, STUB1, USP8, CLASP2, HNRNPC, GAPVD1, CDK13, RAF1, LARP1, LIG1, CHAF1B, HSP90AA1, SIN3A, MGMT, SRSF10, REPS1, PACS1, RSRC2, TOR1AIP1, NSUN2, GLCCI1, SRCAP, SUDS3, EIF4EBP1, YTHDC1, HDGFL2, MFF, CSTF2, OSBP, CD2AP, CD2BP2, CSNK1D, HDGF, SMARCAD1, FOSL2, EVPL, SCAF11, HELZ, CTPS1, ATN1, SRC, GOLIM4, SIPA1L3, TOP2B, TUBA1A, PXN, SF3B2, STT3B, PGM2, SZRD1, EHBP1L1, MAP7D1, ILF3, MCM4, HARS2, SEC62, RPS10, H1-4, IARS1, ELF1, TOMM70, PRPF3, HDAC2, STAU2, SMG9, TFIP11, CTTNBP2NL, PACS2, ENSA, PPP1R7, RPS27A, DDX21, JUNB, RPL24, PBX2, PAK4, NOL4L, PGM5, PSEN2, MAST2, FOXK2, TOX4, WWTR1, KRT17, CIAPIN1, SIPA1L1, ANP32B, GIGYF2, KIF1C, NOC2L, MLLT1, SUPT5H, RNPEP, NCK1, TBC1D2B, HSF1, ZBTB21, TOP2A, ATRIP, WDR43, SYNRG, CC2D1A, RNF126, CCDC86, BOP1, SPEN, DDX17, HID1, LASP1, PRKAR2A, OCIAD1, SRSF9, TNS3, DKC1, RAD23A, BAG6, MCM2, RNF20, SLK, HERC1, SMARCA5, USP36, POGZ, EIF4A3, RTKN, TUBA1C, NOLC1, RPL18A, RANBP2, LUZP1, ZMYND8, RPRD1B, MKI67, FNBP4, PTGES3, ASAP1, ZFR, CDK10, ESF1, TRIP11, MAP1S, ARL6IP4, EPRS1, FXR1, SRP72, HDLBP, TCEAL1, NPM1, TRPT1, TBC1D15, ALKBH5, NUCLEOLIN, PPP1R11, SUN2, BCL10, DDX23, PGRMC2, CRACD, POLD3, UIMC1, NUP107, TREX1, MAP3K2, ABCC1, ENO1, PCBP2, HIRIP3, UBE2O, PHC3, CHERP, ANKRD17, BCL7C, KRT14, TBX3, ANKS1A, RPS6KA4, C19orf33, ACAP2, SOWAHC, CPNE3, RALGAPB, PRRC2B, CAMK2D, XPC, PSIP1, RPS26, HABP4, MAP2, SFPQ, PTPN14, NUP98, CHAF1A, DHX16, SUB1, REXO4, MATR3, VCAN, PBDC1, HDAC1, SKP1, SRSF3, ATXN2L, ZSWIM8, NAB2, SMC4, CARMIL1, MARK3, PHKA2, CDC42EP4, ALB, MICAL3, ETV6, MLF2, EIF4G2, PPHLN1, KIF26B, SART3, HNRNPU, DDX3X, TFPT, HNRNPUL2, H1-10, OSBPL8, U2AF2, NF1, CLINT1, PRAG1, CCZ1, OSBPL9, CLN3, SSR3, IMPDH2, DTX3L, NOP2, CDC42EP1, MAX, SPRR1A, HMGN3, LCOR, SRSF8, MEPCE

Column: 13045_2022_1291_MOESM15_ESM.xlsx-Table_S3C-Genes_with_significant_patient_survival_difference_on_both_protein_and_mRNA_level
Genes (47): LGALS1, PCOLCE, COL6A3, ANXA5, ATL3, HTRA1, GLS, HYCC1, AOC3, NISCH, CDK6, FHOD1, ADA, ITPA, PEA15, CORO1C, TPM4, DCUN1D1, PLTP, RARRES1, ALDH1A1, FN3K, FN1, SERPINB9, PLD2, INTS1, TNC, MTHFD2, ACTN1, TMEM63A, AFAP1, CPPED1, PPP1R18, RAB11FIP5, SCYL1, S100A8, AP1M1, SDCBP, COL5A2, LETM1, TGFBI, EHD2, MRC2, ENGASE, CRTAP, DYSF, FDFT1

Column: 13045_2022_1291_MOESM15_ESM.xlsx-Table_S3D-Gene_symbol
Genes (18): PKN1, FLNC, FLNA, SLC3A2, WDR12, HMOX1, BAIAP2, PALLD, LAMA4, MACF1, ERC1, ACTN1, LCP1, CALD1, THY1, FBLN2, ME1, LMCD1
